Source: Rummagene, which extracts columns of genes from supplementary tables. Genes are given as human symbols even where the study used another organism, and not in the table's order.

Genes (6): CCL3, CDCP1, CSF1, CX3CL1, CXCL1, CXCL11
Column: pr5c00416.nxml-4-assay

Genes (8): CCL7, CXCL5, IL5, NTF3, TNF, TNFRSF11B, TNFSF10, VEGFA
Column: pr5c00416.nxml-5-assay

Paper: PMC12604046
